Paper: PMC4844599
Source: Rummagene, which extracts columns of genes from supplementary tables. Genes are given as human symbols even where the study used another organism, and not in the table's order.

Column: fcimb-06-00046.nxml--Gene_symbol
Caption: found to be differentially expressed in the microarray analysis by RT-qPCR. The primers (Table **1**)  Validation of microarray data by real-time RT-qPCRRGS3WBP2IFNGR2CNTN4CD83IRF1EPHA2CAB39IL-4CHRNGNRXN1MMP11COL1A2GJA1FGF7
Genes (15): CAB39, CD83, CHRNG, CNTN4, COL1A2, EPHA2, FGF7, GJA1, IFNGR2, IL4, IRF1, MMP11, NRXN1, RGS3, WBP2
